Paper: PMC12664462
Source: Rummagene, which extracts columns of genes from supplementary tables. Genes are given as human symbols even where the study used another organism, and not in the table's order.

Column: mmc2.xlsx-Supplemental_Table_1-Unnamed_0
Genes (291): ACSM3 ACTR3C ADAMTS19 ADRB2 AJAP1 ALS2CL ANKRD34B ANXA8 AOC2 AP1M2 ARG2 ART4 BAMBI BCO2 BDKRB2 BMP8A BRCC3 C19orf33 C6orf141 C8orf34 CA10 CA8 CCBE1 CCDC163 CCL28 CDA CDC42BPG CDCP1 CDH2 CDH3 CES1 CGN CHRM2 CHRNA9 CLDN4 CLDN7 CLEC7A CNTN4 COL17A1 COL22A1 COL25A1 COL4A6 COL6A5 COXFA4L3 CRYGS CSAG1 CSAG3 CSGALNACT1 CUZD1 DLX5 DLX6 DMRTA2 DPP10 EDN3 EFNA1 EMX2 EPCAM EPHA1 EPN3 ESRP2 EYA2 FAM181B FAM50B FAM86B1 FLRT3 FLT1 FOXF1 FRMPD4 GABRG2 GABRP GABRR2 GAD1 GALNT3 GALNT6 GAS7 GATA2 GATA3 GATA5 GATA6 GDA GDF7 GIPR GJB2 GJB3 GLIS1 GLT1D1 GOLGA6L10 GPR87 GPRC5A GRHL2 GRHL3 GRIP1 GRM7 GSTT2B HAND1 HAND2 HAS1 HOXA1 HOXA10 HOXA11 HOXA2 HOXA3 HOXA4 HOXA5 HOXA6 HOXA9 HOXB3 HOXB6 HOXB9 HOXD10 HOXD11 HOXD3 HOXD4 HPSE HSD17B2 HSPA2 HTR1E IGSF6 IRF6 ITGB4 JPH3 KCNG3 KCNH3 KDF1 KHDRBS3 KRT19 KRT23 LANCL3 LBX2 LLGL2 LRATD2 LRRC4C LRRC61 LRRC69 LSR LYPD6 LYPD6B MAGEA12 MAGEA2 MAGEA3 MAGEA6 MAL2 MAP3K9 MCHR1 MEIS1 MGARP MICB MID1 MSX2 MTCP1 MUC20 NLRP2 NOG NPBWR1 NPFFR2 NPIPA2 NPIPB15 NPPB NPY NUTM2B NUTM2E NYAP2 OR2W3 OVGP1 PARD6B PAX3 PCDHA3 PCDHA5 PCDHA6 PCDHB12 PCDHB13 PCDHB3 PCDHB5 PCDHB6 PCDHGA11 PCDHGA7 PCDHGA8 PCDHGB1 PCDHGB4 PCDHGB5 PDE11A PDGFB PDZK1 PEG3 PGA4 PGCKA1 PILRA PITX1 PKP3 PLD5 PLEKHH1 PLPP2 PLS3 PLSCR5 POF1B PRDM6 PRKCZ PRPH2 PRSS8 PSG5 PTPRT RAB25 RASGRF1 RDH10 RGL3 RGPD1 RGPD2 RIMBP2 RORB RPP25 RSPO2 RYR3 S1PR1 SACK1B SALL3 SCNN1A SFN SH2D3A SH2D4A SHC2 SHISA8 SIGLEC6 SIK1 SLC13A4 SLC1A6 SLC23A3 SLC27A6 SLCO1A2 SNAI1 SORCS3 SP6 SPDYE6 SPINK5 SPINT1 SPNS2 SPON1 ST14 STX3 SUCNR1 SULF1 SULT1A4 SYTL1 TACSTD2 TAS2R4 TBC1D3H TBC1D3I TBX3 TENT5C TFAP2A TINCR TMEM132C TMEM132E TMEM255B TMEM40 TNFRSF25 TRHDE TRIM58 TRIM61 TRIML2 TRPM8 TYRP1 UCN3 UGT2B4 UPK1B VIT VSTM2B VTCN1 VWCE VWDE WDR72 WNT2 WNT6 WT1 ZBED2 ZFHX4 ZFP42 ZFP57 ZNF208 ZNF257 ZNF454 ZNF471 ZNF492 ZNF560 ZNF572 ZNF662 ZNF667 ZNF676 ZNF728 ZNF835 ZNF98 ZYG11A

Column: mmc2.xlsx-Supplemental_Table_1-Unnamed_5
Genes (541): ABCB1 ABCB4 ABCC6 ABCG2 ABI3BP ACSS1 ACTL6B ACVRL1 ADAM22 ADAM33 ADAMTS2 ADAMTSL3 ADAP1 ADARB2 ADCYAP1R1 ADD2 ADGRF5 ADGRG1 ADGRG5 ADPRHL1 ADSS1 AGT AKR1C1 AKR1C2 ALDH1A3 ALK ALKAL2 AMER2 ANGPT1 ANGPTL7 ANKRD65 ANO2 ANO5 ANPEP AP3B2 APBA1 APC2 APCDD1 APLNR APOA1 APOD APOL3 APOL4 ARHGEF25 ARHGEF35 ARHGEF6 ARNT2 ARRDC4 ART3 ART5 ASB9 ASCL1 ASIC1 ASTN1 ATCAY ATOH1 ATP1A3 ATP6V1G2 B3GAT1 B4GALNT1 BAALC BARHL1 BCAS1 BEST3 BEX5 BMPR1B BPI BTBD17 C12orf42 C14orf180 C19orf81 C1QL4 C1QTNF2 C1QTNF4 C1QTNF7 C1orf167 C2orf66 C6orf118 C7 CA12 CACNA1E CACNA2D4 CACNG5 CACNG7 CACNG8 CADM2 CARNS1 CASP1 CASP4 CASQ1 CASS4 CCDC152 CCDC170 CCDC3 CCDC54 CCER2 CD34 CDH20 CELF3 CELF4 CELF5 CELF6 CEMIP CFHR1 CHGA CHGB CHL1 CHN2 CHRNA3 CIMAP1C CLEC3B CLVS2 CMKLR1 CNGA3 CNGB1 CNTN2 COL10A1 COL5A3 COL6A3 COL9A1 COLEC11 COX7A1 CP CPAMD8 CPLX1 CPLX2 CPNE4 CRB1 CRB2 CSPG5 CTAGE8 CTNNA2 CTSF CTSS CX3CL1 CYP26A1 CYP4V2 CYP4X1 DAZL DCHS2 DDX60 DERL3 DGCR6 DGKI DIRAS2 DISP2 DLGAP3 DLL3 DNAH6 DNER DOK7 DPT DRP2 DYNC1I1 EAF2 EDA EFCC1 EFHC2 EGFLAM EGR4 EIF1AY EIF5AL1 ELAVL3 ELAVL4 ELN EML1 EMP1 ENPP4 ERICH3 ESPNL EVX2 F10 FABP7 FAIM2 FAM149A FAM167A FAM180B FAM181A FAM240B FAM81A FCGBP FEZ1 FGFBP2 FLVCR2 FMN2 FMNL1 FOXB1 FOXG1 FOXJ1 FRK FRMD1 FTCDNL1 FUOM FZD1 GABBR2 GAP43 GATD3 GBP2 GBP5 GDAP1L1 GDPD2 GGT5 GLB1L2 GLDC GLRA2 GNG3 GOLGA7B GOLGA8O GOLGA8Q GPM6A GPR153 GPR27 GREP1 GRHL1 GRIK2 GRIK3 GRIK4 GRIN2B GRM3 GSG1L GSTM1 GZMA HAS2 HES5 HLA-C HOMER2 HOPX HS6ST3 HSD17B8 HSPA12B HSPB6 IFIT2 IGFBPL1 IGSF1 IGSF10 IGSF22 IL10RA IL32 IL34 INMT INSM1 IQCK IRX4 ITGA1 ITGA10 ITGBL1 JPH4 KBTBD12 KCNA2 KCNA3 KCNA4 KCNH8 KCNK10 KCNK2 KCNQ1 KCNQ2 KIAA1755 KIF5A KIF5C KIRREL2 KLF2 KLHDC9 KLHL1 KLHL35 KLKB1 KLRC4 KLRC4-KLRK1 KLRF1 KLRK1 KRTAP7-1 KY LAMP5 LEFTY2 LGALS3 LHX2 LHX9 LIFR LIMS3 LOC102724594 LRP2 LRRC10B LRRC26 LRRC55 LRRK2 LRRN2 LRRTM2 LYNX1 MAL MALRD1 MAOB MAPK10 MAPK8IP2 MAPT MAS1 MAST1 MATN3 MEOX2 MFNG MGAT4C MGMT MINDY4 MKRN3 MLC1 MMP1 MMP13 MMP24OS MMP8 MMRN1 MPV17L MPZ MROH7 MTLN MTTP MTURN MTUS1 MYH1 MYL10 MYO15A MYT1 MYT1L NAAA NALF2 NCALD NCAM2 NCAN NDP NECAB2 NEUROD4 NFAM1 NFASC NHLH1 NINJ2 NKAIN3 NKX3-2 NKX6-1 NLRX1 NMU NOL4 NOS3 NOVA2 NPAS2 NPIPA5 NPPA NRAP NRN1 NRXN1 NSG2 NTSR1 NUPR1 OAS3 OLFM1 OLIG2 OLIG3 ONECUT2 OR51E2 OSTN P2RX3 P4HA3 PADI2 PAK5 PAX5 PCDH1 PCDH8 PCDHB7 PCDHGA9 PCDHGB6 PDE1A PDE2A PDE8B PHYHIP PIPOX PKD2L1 PLD6 PLEKHB1 PLN PNMA2 PNPLA7 PNPO PODN PODNL1 POTEF POU3F2 POU3F3 POU3F4 POU4F2 PPFIA2 PPP1R14C PPP1R17 PPP1R3A PPP4R4 PRELP PRG4 PROM1 PRPH PTGS1 PTPN5 PTPRN2 PTPRZ1 PWP2 PXDNL RADX RAET1E RAI2 RAMP1 RASD2 RASSF2 REM2 RFX4 RGCC RGS1 RGS11 RGS8 RIC3 RNF212 RPE65 RPS26 RRAD RSPH1 RTL1 RTN1 RTN4RL2 RUNDC3A RUNDC3B S100B SCG3 SCGN SCN3A SCN5A SCRG1 SCRT1 SCRT2 SCUBE2 SCX SEMA5B SEPTIN3 SERPINA3 SERPINA5 SERPINB12 SERPINF1 SEZ6 SH2D1A SHOX2 SIGIRR SIX3 SLC17A6 SLC1A2 SLC35F1 SLC68A1 SLC6A1 SLC6A13 SLFN11 SMPD3 SNAP91 SOD3 SORBS2 SOX1 SOX2 SOX21 SPOCK1 SPOCK2 SRGN SRRM3 SRRM4 SSTR2 ST18 ST8SIA1 ST8SIA3 ST8SIA4 STAB2 STARD13 STAT4 STEAP1 STEAP1B STMN4 STOML3 STXBP5L SULT1A1 SVOP SYP SYT11 SYT4 SYT5 TAFA4 TAGLN3 TAS1R1 TAT TBX18 TBXA2R TCEA3 TCEAL2 TDRD1 TESC TEX11 TGFA TGM3 TIGD4 TIMP4 TLCD3B TLE6 TLX3 TMEM100 TMEM163 TMEM182 TMEM252 TMEM255A TMEM276-ZFTRAF1 TMEM74B TNFAIP6 TNFRSF1B TOGARAM2 TOX2 TPRG1 TREX1 TRIM38 TRPC3 TRPM3 TSPAN19 TTBK1 TTYH1 TUBB4A TUNAR TWIST2 UBXN10 UNC13A UNC80 UNCX VAX2 VGLL2 VSNL1 VSTM2A VSTM4 WDR17 WDR49 WFIKKN2 WNT10B WNT3A WNT4 WSCD2 XKR7 ZDHHC22 ZSWIM5
